Paper: PMC13559585
Source: Rummagene, which extracts columns of genes from supplementary tables. Genes are given as human symbols even where the study used another organism, and not in the table's order.

Column: tcr-15-08-584-supplementary.pdf-1-Gene
Genes (12): AQP9 BST2 CXCR6 IRF1 ITGA5 ITGB3 LCK NPFFR2 PTPRE PVR SERPINE1 STAB1
